Paper: PMC9279339
Source: Rummagene, which extracts columns of genes from supplementary tables. Genes are given as human symbols even where the study used another organism, and not in the table's order.

Column: 41467_2022_31543_MOESM6_ESM.xlsx-Data_3_1_Overview_of_RGNs-Unnamed_1; 41467_2022_31543_MOESM6_ESM.xlsx-Data_3_5_Summary_of_RGN_OTs-Unnamed_3; 41467_2022_31543_MOESM12_ESM.xlsx-Fig_3b-genes; 41467_2022_31543_MOESM12_ESM.xlsx-Fig_3c-genes
Caption: 21 human genes that have been used in preclinical gene therapy studies (Supplementary Data **3**)  Supplementary Data 3
Genes (19): B2M, BCL11A, CCR5, CEP290, CXCR4, DMD, FAS, HBB, HTT, IL2RG, KLF1, KRT20, LGR5, NCOR2, PDCD1, PROM1, SHCBP1, TNFRSF10A, TNFRSF10B

Column: 41467_2022_31543_MOESM6_ESM.xlsx-Data_3_3_LibB_filtered_data-Unnamed_14
Caption: 21 human genes that have been used in preclinical gene therapy studies (Supplementary Data **3**)  Supplementary Data 3
Genes (147): AAMDC, ABCA13, ABCC1, ACOT11, ACTN4, ADARB2, AKAP9, AMOTL1, ANO1, ARHGEF17, ATPAF1, B3GALT1, BMPR1A, BOC, C2orf42, CACNA2D1, CACNG6, CALN1, CCAR1, CD48, CDH13, CERS3, CFAP251, CNPY1, CNTN4, COPB1, CRHR1, CSPG4, CTDSP2, CYTH4, D2HGDH, DAB1, DCP1B, DDX60L, DENND5B, DLGAP4, DMTN, DNMT3L, DOC2A, EBF1, EFNB1, ELAPOR1, F10, FHAD1, FHIT, FOXO6, FZR1, GABRR2, GALNT17, GARNL3, GARRE1, GCNT1, GNG12, GRID2, GTF2IRD1, HCN4, HELZ, HMCN1, HOOK2, HOXA3, HTR4, ICA1, INPP4B, JARID2, JAZF1, KCNH8, KCNIP1, KCTD1, KIAA0319, KIAA1614, KPNA1, L3MBTL3, LDLRAP1, LINGO1, LPP, LRIG1, LRRC38, MAN1C1, MEX3C, MGAT4C, MGST2, MLLT10, MLLT6, MRC2, MYH2, MYO18A, NAV2, NCSTN, NR2F2, NR3C2, NTNG1, OPCML, PCBP3, PDGFA, PDIA6, PJVK, PPP1R12C, PRKCZ, PRUNE2, PWP1, RANBP3, RAP1GDS1, ROBO1, RREB1, RUNX2, SBF1, SCAF1, SCNN1G, SERPINA10, SETD1B, SIL1, SLC29A1, SLC6A13, SMIM21, SORCS2, SOX12, SPATA17, SRP72, STYK1, SUPT16H, SV2B, TAFA3, TAFA5, TESPA1, TET2, TFDP2, TIMM10B, TJP3, TLL2, TMEM132D, TMEM178B, TMEM233, TMEM263, TMPRSS15, TMX4, TNFSF11, TRAPPC9, TRHDE, TULP4, UTP25, VAC14, XXYLT1, ZACN, ZNF219, ZNF512B, ZNF548, ZRANB3

Column: 41467_2022_31543_MOESM6_ESM.xlsx-Data_3_5_annotation_of_sig_OTs-Unnamed_7
Caption: 21 human genes that have been used in preclinical gene therapy studies (Supplementary Data **3**)  Supplementary Data 3
Genes (473): AAMDC, ABCA12, ACSBG1, ACTR5, ADAMTS20, ADARB2, ADCY1, ADGB, ADIPOR2, ADISSP, AFAP1L1, AKAP7, AKR1D1, ALDH7A1, ALG1, ALK, ANK3, ANKFN1, ANKRD44, APBB2, ARB2A, ARCN1, ARHGAP17, ARHGAP32, ARHGEF28, ARID4B, ASIC1, ASIC2, ATG4A, ATG9A, ATP13A5, ATP1B2, ATP9B, ATXN1, AXL, BACE1, BANP, BBS9, BCAS4, BCL11A, BCOR, BEND4, BIN3, BLK, BLTP1, BMPR1B, BMPR2, BNC2, BOC, C11orf65, C2CD3, C5orf47, CABIN1, CACHD1, CACNA1B, CACNA1C, CACNA2D2, CACNA2D3, CADM1, CAMTA1, CASP2, CASR, CCDC102A, CCSER1, CD48, CDC25C, CDC42BPB, CDH4, CDKN1B, CELF4, CENPP, CFAP251, CGNL1, CHAT, CHCHD6, CHRDL1, CHRM3, CHRNA7, CHSY1, CHTOP, CIT, CLIC2, CLIC5, CLVS1, CNOT6L, CNTLN, CNTNAP2, COG5, COL15A1, COL19A1, COLEC10, CPLANE1, CPQ, CPS1, CPSF4L, CRISP2, CROCC2, CRTAC1, CRTAP, CRTC1, CRYL1, CSMD1, CSMD3, CTNNA2, CTNNA3, CTTNBP2, CUX1, CYB5R4, CYYR1, DAB1, DCC, DCDC1, DCHS1, DCX, DDX60L, DENND2B, DENND5B, DGKA, DGKI, DLGAP2, DLGAP4, DNAH17, DNAH9, DNAJC5B, DNER, DOCK10, DOCK4, DOK5, DPH6, DPP4, DPP6, DRC8, DST, DUS2, DUSP5, DYSF, E2F4, EBF1, EDNRB, EFNA5, EGFR, ELOVL4, ELP2, ENOX1, ENPP6, EPHA6, EPHB1, EPM2A, EPSTI1, ERG, ESRRB, ETS1, EXOSC7, EXT1, F10, FAM120A, FAM184B, FAN1, FARS2, FBN1, FCGBP, FCHSD2, FGFR4, FGGY, FHIT, FLT1, FNBP1, FOXN4, FSTL4, FUT8, FXYD5, FYN, GAB2, GABBR2, GAK, GALNT18, GARNL3, GATA6, GMDS, GNAI2, GNAQ, GOLGA3, GPC6, GPM6B, GPR39, GREB1, GRIN2B, GRIN3A, GRK5, HDDC2, HDLBP, HDX, HECTD2, HIPK2, HIVEP3, HLF, HOOK2, HPCAL4, HTR1F, HTR4, ICA1, ICA1L, IGFBP2, IMPG1, INO80D, INPP4B, INPP5J, IQCJ-SCHIP1, ITGA10, ITGAE, ITPR1, JPH2, KALRN, KATNAL2, KCNH4, KCNIP4, KCNQ2, KCNU1, KEL, KHDRBS2, KHDRBS3, KIAA1328, KIF16B, KLHL1, KLHL29, KPNA1, KRABD4, LAMA3, LCP2, LDB2, LGALS8, LHPP, LIMK2, LPAR1, LRFN2, LRRC38, MACROD2, MAGI1, MALRD1, MAMLD1, MAN2A1, MAP2K5, MAPK10, MBP, MCM3, MCM9, MCUB, MED14, MED17, METTL23, MFHAS1, MGAT4A, MID1, MIGA2, MKLN1, MLLT10, MRPS9, MSRA, MTUS2, MUSK, MYO18A, MYO18B, MYO3B, MYO9A, MYRIP, MYT1L, NAALADL2, NARF, NAV3, NCF4, NCKAP5, NCOR2, NDUFAF2, NOXRED1, NPAS2, NR4A1, NRG3, NRXN1, NSDHL, NTN1, NTRK3, NUP188, NXPH3, OPCML, OPRM1, OSM, OTOGL, OTUD7A, P2RY6, PAIP1, PALD1, PALM2AKAP2, PASD1, PAX6, PBLD, PCGF5, PDCD11, PDCL3, PDE11A, PDE1A, PDPK1, PEAK1, PEBP4, PHACTR1, PHACTR3, PHF21B, PIANP, PJVK, PKNOX2, PLA2G12B, PLAAT3, PLCE1, PLCG2, PLEKHA7, PLEKHG1, POLR2F, PPM1F, PPP1R16A, PPP2R2B, PPP5C, PRDM10, PRKN, PRUNE2, PSMB7, PTH2R, PTK7, PTPN4, PTPRD, PTPRE, PTPRJ, PTPRN2, PTPRZ1, RAD51B, RALGAPA2, RAMP1, RANBP10, RASA3, RASGEF1A, RASSF4, RBFOX1, RCC2, RFLNA, RGS20, RNLS, RPH3A, RPS6KA6, RSU1, RUSC2, RXRA, SALL1, SBF1, SCART1, SCYL3, SEMA5A, SEMA5B, SEMA6A, SEMA6D, SEPTIN9, SERAC1, SFSWAP, SGCD, SGCZ, SH3PXD2A, SHISA9, SHROOM3, SIK3, SIL1, SLC10A7, SLC12A8, SLC25A26, SLC26A7, SLC29A4, SLC2A13, SLC38A5, SLC39A11, SLC4A4, SLC6A2, SLCO2A1, SLCO3A1, SLIT2, SMCO2, SMG6, SNX10, SNX29, SORBS2, SORCS3, SOX13, SOX6, SPAG16, SPARCL1, SPIDR, SPOCK2, SPRY3, SRCIN1, SRRT, SSH3, ST6GALNAC3, STEAP1B, STK39, STRIP1, STS, STXBP5, SUCLG1, SUGCT, SUN1, SUOX, SV2C, SYNM, TACC2, TAF3, TAFA3, TAFA5, TANC1, TASP1, TBC1D1, TCAIM, TCEANC2, TENM2, TENM4, THSD7B, TK1, TMC6, TMEM132D, TMPRSS15, TOM1L2, TOPAZ1, TRAM2, TRAPPC12, TRAPPC9, TRERF1, TRIM24, TRIM29, TRPC5, TRPC6, TSGA10, TTC1, TTC7A, TXNDC8, TYW1B, UBASH3B, UBE2Q2, UBE2QL1, UMOD, UPP2, VASH2, VDAC2, VEPH1, VGLL4, VIRMA, VPS13B, VPS26A, VTI1A, VWCE, WDR25, WDR59, WDR70, WNT3A, WNT7A, WWOX, XPC, XXYLT1, ZC3H3, ZFYVE27, ZFYVE28, ZMIZ1, ZNF142, ZNF317, ZNF592, ZNF609, ZNF710, ZNF746, ZNFX1, ZSWIM5

Column: 41467_2022_31543_MOESM6_ESM.xlsx-Data_3_5_annotation_of_sig_OTs-Unnamed_8
Caption: 21 human genes that have been used in preclinical gene therapy studies (Supplementary Data **3**)  Supplementary Data 3
Genes (112): ADAM15, ADGRB1, ALG1, APLN, ARHGAP4, ASIC1, ATG9A, ATXN7, AXL, BCL11A, BIN3, BRI3BP, CACNA1A, CACNA2D3, CCR2, CDK11B, CFAP46, CHTOP, CIT, CRISP2, CXCR3, DBN1, DCST2, DDX47, DPEP2NB, EBF4, EDC4, ELOA2, EPM2A, EPX, FAN1, FGFR4, FGFRL1, FGR, GARRE1, GIGYF1, GNAI2, GSTT2, HBD, HEG1, HOOK2, HR, IDS, IGFBP2, IL17RC, ILDR1, KEL, KIR3DL3, KLHL29, LRRC8D, MAGI1, MED14, NAPG, NARF, NCOR2, NHS, NID1, NKTR, NRG2, NUP188, OR52K1, OR5AN1, OR5B3, PAPPA2, PDE11A, PDE2A, PERCC1, PGR, PLCD3, PLEKHG5, POLR2F, POLR3A, POTEM, PTK7, RBM20, RFPL4A, RIMS4, RTN3, SALL1, SCN5A, SCPEP1, SEMA4C, SERAC1, SIK3, SLC16A2, SLC25A29, SLCO3A1, SPESP1, SPTB, SSH3, STEAP1B, SUOX, SUPT16H, TK1, TMEM170B, TMEM178B, TOM1L2, TRMT10A, TSN, TTBK1, TTN, U2AF2, UCK2, UGT1A1, VDAC2, WASL, WWTR1, YIF1B, ZC3H11A, ZFYVE27, ZMAT1, ZNF609

Column: 41467_2022_31543_MOESM6_ESM.xlsx-Data_3_5_annotation_of_sig_OTs-Unnamed_9
Caption: 21 human genes that have been used in preclinical gene therapy studies (Supplementary Data **3**)  Supplementary Data 3
Genes (77): AAMDC, ADAM15, AKR1D1, ARHGAP4, ATXN7, BCL11A, BIN3, BLK, BLTP1, CACNA1A, CCDC154, CCR2, DBN1, DDX19B, DDX47, DGKA, E2F4, EBF4, EDC4, ELP2, F10, FGFR4, FGFRL1, FXYD5, GARNL3, GARRE1, GIGYF1, GOLGA3, GRAPL, HDLBP, HGF, HOOK2, IL17RC, ITGA10, KALRN, KCNQ2, KLC4, LIMK2, MED17, MKS1, NAPG, NKTR, NUP188, PAX6, PDCL3, PDE2A, PDE5A, PDPK1, PGR, PHF21B, PIANP, PLCD3, PLEKHG5, PPP1R16A, PSMB7, PTPRJ, RIMS4, SALL1, SEMA4C, SERAC1, SLC25A29, SLC35E2B, SOX13, SPESP1, SRRT, SSH3, STRIP1, SUOX, TBC1D26, TGFB3, TOM1L2, TRIM29, TSN, TTLL5, WLS, ZFYVE28, ZMAT1

Column: 41467_2022_31543_MOESM6_ESM.xlsx-Data_3_5_annotation_of_sig_OTs-Unnamed_10
Caption: 21 human genes that have been used in preclinical gene therapy studies (Supplementary Data **3**)  Supplementary Data 3
Genes (63): ALG1, ARHGAP4, ARHGAP6, ASIC1, BACE1, BANP, BLK, BLTP1, CDKN1B, CFAP251, CIT, CPS1, CRELD1, DDX47, DGKA, E2F4, EDC4, EGFR, ELP2, EPHB1, FAN1, FGFR4, HDLBP, IDS, ILDR1, INSYN2A, ITGA10, ITGAE, KEL, LDB2, LGALS8, MED17, MYO18A, NCOR2, NOL8, NR4A1, NT5C1A, OSM, PAX6, PIGR, PLCD3, PLEKHG5, RPH3A, SCART1, SHMT1, SLC16A2, SLC1A4, SLC25A17, SLC38A5, SOX13, SPOCK2, SRRT, STRIP1, SUCLG1, SUV39H1, TJP2, TRAPPC12, TRAPPC9, VDAC2, VEPH1, WNT7A, WWTR1, XPO7

Column: 41467_2022_31543_MOESM6_ESM.xlsx-Data_3_5_annotation_of_sig_OTs-Unnamed_11
Caption: 21 human genes that have been used in preclinical gene therapy studies (Supplementary Data **3**)  Supplementary Data 3
Genes (34): ARHGAP4, ATG9A, BIN3, CDK11B, CFAP46, CIT, DBN1, DCST2, EPM2A, GNAI2, HEG1, HOOK2, HR, ILDR1, KEL, MAGI1, NARF, NRG2, PDE11A, PLCD3, PLEKHG5, POLR3A, RTN3, SCPEP1, SEMA4C, SIK3, SLC16A2, STEAP1B, TMEM170B, VDAC2, WWTR1, YIF1B, ZC3H11A, ZMAT1

Column: 41467_2022_31543_MOESM6_ESM.xlsx-Data_3_5_annotation_of_sig_OTs-Unnamed_12
Caption: 21 human genes that have been used in preclinical gene therapy studies (Supplementary Data **3**)  Supplementary Data 3
Genes (65): ADAM15, ADGRG3, ALG1, APLN, ARHGAP4, ASIC1, AXL, BCL11A, BIN3, CACNA1A, CACNA2D3, CCR2, DDX47, DPEP2NB, EDC4, EPX, FAN1, FGFR4, GARRE1, GRAPL, HEG1, HOOK2, IGFBP2, IL17RC, KIR3DL3, KLHL29, MED17, NAPG, NARF, NKTR, OR5AN1, PAPPA2, PDE2A, PDPK1, PDPR, PGR, PINK1, PLEKHG5, POLR2F, PTK7, RBM20, RIMS4, RTN3, SCPEP1, SERAC1, SIK3, SLC25A29, SLCO3A1, SSH3, STN1, SUOX, TK1, TMEM178B, TOM1L2, TRMT10A, TSN, TTBK1, U2AF2, UCK2, VDAC2, YIF1B, ZC3H11A, ZFYVE27, ZMAT1, ZNF609

Column: 41467_2022_31543_MOESM6_ESM.xlsx-Data_3_5_annotation_of_sig_OTs-Unnamed_14
Caption: 21 human genes that have been used in preclinical gene therapy studies (Supplementary Data **3**)  Supplementary Data 3
Genes (31): ADGRB1, ALK, BCL11A, BCOR, BMPR2, CAMTA1, CDKN1B, CRTC1, CUX1, DCC, EBF1, EGFR, ERG, FGFR4, FHIT, GNAI2, GNAQ, HGF, KEL, NCOR2, NKTR, NTRK3, PDPR, PTPRD, RBFOX1, RXRA, SOHLH2, TRIM24, U2AF2, XPC, ZFHX3

Column: 41467_2022_31543_MOESM12_ESM.xlsx-Fig_3e-cancerGene
Genes (5): BCOR, FGFR4, NCOR2, SOHLH2, ZFHX3

Column: 41467_2022_31543_MOESM12_ESM.xlsx-Fig_3e-annotated_genes
Genes (144): AAMDC, ADGRG3, AKAP7, ALG1, ANK3, APBB2, ASIC2, ATG4A, ATXN1, ATXN7, AXL, BACE1, BCOR, BIN3, BRI3BP, C5orf47, CACNA1B, CD48, CDC25C, CDK11B, CENPP, CFAP251, CHTOP, CLIC2, CLIC5, COL15A1, CROCC2, CRTAP, CRYL1, CXCR3, DBN1, DCDC1, DDX19B, DDX60L, DENND5B, DNAH17, DNAJC5B, DOK5, EBF4, EDC4, EDNRB, EPHA6, ETS1, F10, FGFR4, FGFRL1, FGR, FSTL4, FXYD5, GAB2, GIGYF1, GOLGA3, GRK5, HDLBP, HOOK2, HTR4, IGFBP2, INPP4B, ITGA10, KCNU1, KHDRBS2, KIF16B, KIR3DL3, KLC4, KPNA1, LAMA3, LHPP, LRRC38, LRRC8D, MACROD2, MALRD1, MCM3, MED14, MSRA, MYO18A, MYT1L, NCF4, NCOR2, NHS, NID1, NOL8, NRG3, NT5C1A, NTN1, NXPH3, OR52K1, OSM, PALD1, PALM2AKAP2, PBLD, PDE11A, PDE1A, PEAK1, PHF21B, PINK1, PJVK, PLCG2, PPM1F, PPP1R16A, PPP5C, PTH2R, PTK7, RAD51B, RBM20, RCC2, RGS20, RPH3A, SALL1, SBF1, SCPEP1, SGCD, SH3PXD2A, SLC25A17, SLC2A13, SLC35E2B, SMG6, SOX6, ST6GALNAC3, STRIP1, SUCLG1, SUGCT, SUPT16H, TAFA3, TAFA5, TASP1, TBC1D1, TJP2, TK1, TMC6, TMEM178B, TMPRSS15, TRAM2, TRPC6, UBE2Q2, UBE2QL1, VIRMA, WWTR1, XXYLT1, YIF1B, ZFYVE27, ZFYVE28, ZMIZ1, ZNF317, ZNF609
